Paper: PMC12229025
Source: Rummagene, which extracts columns of genes from supplementary tables. Genes are given as human symbols even where the study used another organism, and not in the table's order.

Column: 11658_2025_754_MOESM8_ESM.xlsx-down_regulated_genes_in_house-name
Genes (743): VPS45, AFDN, TEAD4, NOLC1, KDM4D, NMUR1, FRMD8, NPM1, MIMS2, RALY, KEAP1, MICA, MTIF2, CLUH, LIF, WDR31, FANCA, ATXN7L2, PAPSS2, MTA1, CCT4, ZNF202, CKLF, DHX16, GART, POU4F1, SAMD10, PUM3, HINFP, SLC35E1, CEP89, ABT1, DMKN, NELFCD, DCLRE1B, KANSL3, ABCA7, RBM38, CNGA1, GGT6, CDT1, ZC3H18, KIF7, LMNB2, ULBP2, TMEM161A, TAF6L, UFC1, MAP2K3, CEP295, P2RY11, HAPLN3, CHKB, PMF1, PANX2, MIX23, CCNC, ULBP3, SASS6, ARNT, MCTP2, SAMD4B, ASAP1, SPEN, TSPAN16, WTIP, JUNB, DNA2, ZNF2, NBPF8, AFG1L, NOTCH2NLC, CMSS1, TTC9, CHRNA7, FAHD2A, YBX3, HROB, MYH14, SMIM12, AHSA1, MORN1, SMARCA2, POLR1F, S100A13, ANKRD11, TMEM147, HAUS6, RBM10, C2orf68, CHRFAM7A, CYP2W1, KIAA2013, RNF216, TRABD, URI1, ANP32E, TMED6, OSCP1, TINCR, PSTPIP2, SMPD4, CCAR1, WDR77, SLCO4A1, KMT2B, E2F1, MDN1, SLC9D1, BUB1, SF3B2, LPAR2, KRI1, UBA1, NOTCH2NLR, EIF2AK1, NECTIN4, EPRS1, ASH1L, SLC45A4, STRIP1, NBPF11, TNIP1, CHAC1, DAPK3, CXXC1, TFAP2C, ANKRD36, EIF3D, DDX31, PIP5K1A, SNRNP200, MACROH2A2, BTN2A2, WDR83, GOLGA8A, KARS1, FBXO22, DPAGT1, CDCP1, CCZ1, POLR1C, FOXK1, CMTM1, TYK2, AP5Z1, NLRX1, MYPOP, EFNA1, MTX1, TCF20, HIVEP1, IARS1, TCP1, GPATCH4, GINS3, CERK, OTUB2, SAPCD2, ZACN, COMMD7, SCNM1, MCUR1, USP1, CHAMP1, HJURP, CCZ1B, GTPBP1, NXT2, EMP1, CHAF1A, ETV3, TPM3, BRD4, ETV4, PPFIBP2, KCNN4, DDX39A, PM20D2, TBC1D16, PRKCSH, CDPF1, SMC1A, PPP1R14C, SKI, CEP152, TPD52L2, MRPS11, ZMYND19, PDE12, ACP6, MRPL4, EIF5B, HDAC6, WIPI2, MGMT, MCAT, COX19, KLHL18, HAUS5, MRPL9, BRAT1, AEN, MLKL, TMEM79, PEX13, NBPF20, MCM5, ADAT2, FABP5, POLE3, PLXNB2, ILF2, PABPC3, SNRPA, MTMR11, WIZ, UBR4, NHSL1, SPA17, CCNE1, TRIM11, AMER1, AKIRIN2, RNF26, YDJC, RBM42, ARAF, ILF3, SYDE1, APOBEC3A, PSMB2, KHDC4, GARRE1, FBXL12, HENMT1, MED26, PAXX, HUWE1, GPR146, PPP1R13B, PSMG3, ZMYM1, TIFA, IMMT, PRPF3, NUP210, WDR5, MIEF1, C6orf136, GATAD2B, NCAPH, SETDB1, GADD45GIP1, PIH1D1, YJU2B, TAF2, RPS6, UBASH3B, HS6ST1, SORBS2, DAP3, MED30, MEX3D, STX10, REXO4, CRTC2, GDPD3, USP49, TCOF1, PPAN, DEDD, ISG20, LRRC8E, POC1A, SLC7A1, DNAH11, DLK2, PRSS53, PRDM13, DDX39B, PITX2, ZNF514, SUPT5H, POP1, NUP50, SLC44A2, RAB35, NUPR1, DHCR7, IL18BP, AKAP8, JRK, ZBED4, MFGE8, CHTOP, GGA1, RAD51D, ESR2, ELL, RPS16, ZNF581, PARP16, MRPS2, UCKL1, INTS3, MPHOSPH10, SCAMP3, POLDIP3, CKAP2, CDK8, EFTUD2, RPP21, RUMY1, GOLGA4, MCL1, PI4KB, USP42, ANAPC15, HLA-F, ZNF630, ARHGAP30, SLC25A44, BCKDHA, GNAS, UHRF2, NUP205, E2F7, LSM2, NBPF12, DAGLB, WDR97, RPIA, TUBGCP6, FRAT2, MORC2, ZNF274, EID2, LIMD2, DCAF15, C21orf58, SH3BP2, MRPS15, POLG, MRPL2, POLR1A, ARHGEF10L, KANK1, FBL, DCAF4, TICRR, RFXANK, PSMB7, PFKFB4, ANP32B, PLAA, DNAJC9, PHF5A, PQBP1, CCDC15, LDLR, ADRA2B, CDC37, C1orf116, MASTL, SP6, RARS2, ACAT2, VAC14, ANKRD36B, SPIDR, PGM3, UBA2, NUMBL, ARHGAP11B, PAPOLB, NUDT19, PROSER1, BRD2, ELMOD3, ZDHHC23, PDCL3, USP39, NUDT14, GPER1, MDC1, CDK16, NRTN, TPI1, ACAD9, PLAGL2, PES1, CARM1, LGALS3, UNC45A, LYSMD1, CPAP, CDK3, NFRKB, CASP8AP2, YARS1, ATAD3A, MRGBP, ZNF318, YTHDF1, NFIL3, DNMT1, AP5B1, SMARCA4, DDX19B, CHCHD4, PFKP, SMG5, GET3, TRIR, PDE9A, DMAC1, DARS1, OPLAH, MRTO4, RFX1, ASXL1, POLD1, MORC3, MCM4, GOLGA8B, ATP13A1, HOOK2, KDM4C, GON4L, MAPK6, FDPS, PSMC1, STK24, SFI1, MTAP, BCL9L, FOSL1, SKA1, HDAC10, POLR3A, DHX57, HAX1, JMJD1C, RRP1B, ARHGAP11A, XYLT2, FBXL18, IDH2, ENTR1, SHKBP1, TSR2, FXYD5, SUGP1, CCDC88C, RDH10, TP53BP2, FES, TARS2, U2AF1, PTCD3, SEC63, SIMC1, FBXO5, WDR62, APEX2, TTK, COG4, MRPS25, LCT, NUDT8, RAD23A, MEAK7, ALPK1, KDM3A, LSM14B, FUT5, DOCK6, GRWD1, ULBP1, ENO1, SUN1, WDR93, MYBL1, TTF2, KLK10, DUSP2, FNDC11, NAGK, TTLL4, CFDP1, GNL3L, CENPN, PSMB1, ELK1, SUV39H1, UQCRFS1, PCNT, MALSU1, RBM15, NCAPH2, ZGPAT, CEBPG, ZBTB7B, UBQLN4, ADRM1, EIF3B, NPEPL1, KHDC1, IGFBPL1, URB1, TIMM50, CC2D1A, MOGS, SLC35D4, ADAM15, ZNF665, RCOR2, PSMD7, RGS10, MELTF, GAPDH, MRPS9, TRMU, PAF1, PDPR, TRIM26, IFFO2, CSNK2A2, PDCD5, WRAP73, KRTCAP2, KCNG2, IRF2BPL, KDM1B, PRRC2A, TMEM120A, TOMM40, RNF214, PHF8, NR2C2, IGF2R, RCCD1, INPPL1, MTG2, SGO1, ATF4, SYNCRIP, ZHX1-C8orf76, CABLES1, USP27X, AK2, SSRP1, CHERP, MRPL15, PMM1, HNRNPUL1, NBPF26, CENPM, TMEM201, RAVER1, CPNE7, MED22, CLEC5A, MTOR, ZNF707, CCDC18, ZNG1A, DCUN1D2, POLA2, RNF126, PPOX, NSMAF, HNRNPL, NRARP, NAA40, C1orf56, DPH7, PCBP1, TRIM29, ENTREP3, FBXO32, INCENP, CLN3, MIER2, NUP54, CCDC9B, PLCG2, PRC1, PMS2, ANKRD36C, SUSD6, SF3B4, SLC43A3, SMC3, GTF3C5, ERFE, UBAP2L, OVOL1, NUP153, SF3B6, TMEM138, TUBGCP3, DLGAP5, PWWP2B, FAT2, MAP3K6, TUBA3D, DFFA, ZNF512B, UTP4, ORC6, SPRY3, SETD6, KNSTRN, HILPDA, MYC, NUP214, SELENOH, DTNBP1, GRAMD1A, GABRE, RORC, PYGO2, CDC16, ITGB1BP2, EIF2S2, GTF3C4, RFWD3, GMEB2, GPI, BAG6, SH3PXD2B, INTS1, NBPF14, AGAP6, HLA-A, PRKDC, VDR, BRD1, CSNK1E, CDCA7L, DDX59, NPAS2, SF3A2, TRIOBP, TSPAN33, TM4SF1, TCF3, FANCI, MSH6, UBE2Q1, CSNK1G2, SCAF4, YY1AP1, DLG5, DGKH, MSTO1, NDUFS2, TAF1C, NUP188, ZDHHC18, NUDT1, NOB1, TBC1D22A, INTS15, SART1, TIMCC, MZT2A, HK2, CFLAR, PLEKHG1, CDC7, CWC15, EPX, TRMT1, XYLB, NOL9, ARFRP1, PSMB4, RIC1, GSS, EIF2B4, CABLES2, SOX11, TNRC18, PTPN18, UBALD2, CCDC120, VPS72, RANGAP1, PVR, SYNE2, CCDC97, LRFN3, CCDC150, KATNA1, PFDN2, DDA1, NBPF3, ERCC3, LMF2, ANKRD27, GRAMD4, BSPRY, TUBA1C, PTPN20, PNISR, RBAK, PLGRKT, TMEM223, THRAP3, RAE1, IQCB1, PRR14, MLLT10, FLAD1, MYO5B, LTAP1, CLCN5, INTS11, AHCTF1, MMS22L, ARF6, WDCP, BTN2A1, NUTF2, RAD51B, NOTCH2NLB, MON1B, ZNF626, NBPF10, LOC102724594, LGALS2, MLXIP, WTAP, KRT86, MAP3K4, NOTCH2NLA, IP6K2, KCMF1, MCEE, PPRC1

Column: 11658_2025_754_MOESM9_ESM.xlsx-Survival_genes_from_GSE5327-name
Genes (701): PDE5A, NDE1, GIGYF2, TOX4, PITPNB, CHEK1, ELOA, EXOSC8, IER3, IL19, PTGS2, TEC, TRPV2, ALDH1A1, APOE, ZNF185, PLAT, NOTCH1, VSIG4, ZNF334, GTF3C5, GNAI2, PLA2G4A, CHML, GRWD1, GALNT12, SPECC1L, ERN2, APOC3, ID1, MIA2, LGR4, P4HA1, JOSD1, KIF1A, PYGL, KAT6A, PAXBP1, EDAR, UGT2B15, GDPD5, SLC25A17, TSNAX, GP9, NT5M, UBAP2, HNRNPH1, LAIR1, EFCAB14, CALR, VRK1, NAPA, TEAD4, CFAP68, MRE11, TRIM2, CD7, GPR25, SLCO5A1, TLR7, NOSIP, IL1RAP, BHLHE41, THUMPD2, SLC25A22, ZBTB25, CTH, CDH9, ZNF33B, ARID3B, GNPAT, ZNF444, ARID4B, ZNF692, PRUNE2, ERO1B, KCTD2, SFRP1, NEK2, SLC25A1, TEX12, RHOG, CHORDC1, FKBP2, MKNK2, YBX3, GPRC5A, MAP3K19, MAPK12, GAGE1, MAP3K8, CARD14, CLPB, NACC2, EPHB1, ITFG1, ZZZ3, TMEM14B, CCL2, RBM34, FASLG, IL7, SART3, STAM2, LPAR6, ERC2, PTPRC, ABCB4, PFKP, CAAP1, POLR2L, HEBP2, CLSTN1, QRSL1, BUB1B, LIN7B, MTX2, MCHR1, CCT2, E2F8, PLPPR1, POLR2D, LRRC8D, CASP1, SPOCK1, SF3B5, PAK4, FAAP24, LRIT1, WDR12, RGP1, UQCRFS1, PDK4, OCLN, MORC2, SERPINA1, FGL2, PLEKHM2, CNOT4, ACKR3, GPM6A, APBA2, EBLN2, PCLAF, ELAVL4, TFDP2, GUCY2C, ELF3, AFF1, FAM120A, GINS3, EBF2, IST1, TUBD1, SPRY1, INAVA, GRINA, TYW1, MAP1B, ITGA2B, PLSCR1, PRDM13, BRD9, CDH18, UBE2L6, IRF1, PLS1, EYA4, EPCAM, ERP29, CARMIL1, LAMB4, KCTD12, AUP1, AMD1, SEMA3G, KLF6, CIAO1, LAS1L, PREP, SLC2A2, MDFI, CD53, COPS2, ASTN1, CCN5, NDRG4, FIP1L1, ATPAF2, TRPC4AP, B3GNT4, RNH1, PDX1, SEC61A1, GIMAP4, ITGA5, SLC38A3, ASB6, MCOLN3, ARID3A, TREM1, PSMD1, MAPK6, SP3, LONRF1, SHC2, FBXL14, CEACAM21, RPL10L, TXLNA, KLRB1, POLR3G, KPTN, PARN, PUS3, MTR, TUBB4B, TSPOAP1, GDF5, CPVL, AOAH, RNF19B, H2BC17, IFNA21, PAIP1, PMS1, CPA4, TIMELESS, PNLIPRP1, CAPN5, RPRM, GNAT1, TBC1D19, SLCO2B1, THBS4, BCAS1, MCUR1, UTP18, DNAJC16, CBR4, ANO3, PTS, SMN1, PIGH, LYST, CD4, NSD1, REV3L, RAD51C, SFMBT1, ARHGAP35, USP14, VPS13A, CD96, SGCE, SUN1, PPP4R4, PNPLA2, POPDC2, TUBB4A, MBD5, CAV2, DHRS7B, ITGA6, GGPS1, CYTH4, HP, SLC17A4, WDR1, RPL39, EHHADH, GH1, CNOT6, AK5, SDC3, RGL1, CDC45, STATH, DRG2, NCOR2, ZNHIT6, LAT2, ZNF783, ADAM30, OPRL1, FAF2, KCTD3, SLC7A7, FASTK, HDLBP, SPA17, TCEAL2, ADGRL3, BCL10, CCR5, ELOB, ZNF571, MXD3, ACSM5, HPS4, MYO6, OR1A1, TFPI, MRPS22, SIRPG, CCDC59, HCLS1, FADS2, ICE1, CDC73, ZDHHC13, VPS72, TGFB3, GNB1L, NKG7, MACF1, SOX4, TTK, CD48, IKZF3, WBP11, FAIM, TBCE, DTNA, DCAF4, NECAB3, LBX1, BST2, TBX21, PSMA2, SCGB1A1, RNASE6, CRY1, UPB1, GNA15, DYNC1LI1, ALDH8A1, NPL, IRS4, NCKAP1L, PRR16, C1QB, FMNL1, DCAF16, TSN, ARPC4, PTRH2, EIF4G3, VGLL1, GRB2, ATAD2, SLC1A3, CHRND, CBR3, U2AF1, MAGEB3, MRNIP, VPS4B, KNTC1, CLDN14, CP, RO60, CD40, ZNF587B, EFCC1, RGS10, SLC9D1, TAF1B, RANBP6, ADA2, FAAH, NENF, RNF8, TRMT61B, DDX31, RPL27, FBXO24, NDUFAF4, METTL13, NRAP, TBC1D2, ATG5, LHX3, C6orf62, IDI1, ALOX15, MYC, TFEC, PTBP2, NSMAF, ARFGAP2, ISCU, ADH1B, SORBS2, ARPC5, AP3M2, FXYD5, PDSS2, LRPPRC, CAPZB, MAP4K5, HMGXB4, GRB14, ITGB2, RNPEPL1, NDUFS6, PILRA, ATP5MC2, PSMD14, TMEM9B, SERPINB8, TAF1, ZNF384, NELFB, HMGN4, NPY2R, GCN1, BCL7A, EIF4A3, FH, SLC19A1, OVGP1, LMAN1L, PDGFB, TLE6, MMP7, CASP8AP2, RPRD1A, THOC5, NOL6, ZKSCAN1, MIF, MANF, KPLCE, SHPK, INPP5D, MS4A6A, GLS, NUP153, IFNA2, MOK, POLR1D, GAMT, ARG1, PARPBP, FOXE3, SLC25A32, PCTP, TFCP2L1, S100A12, C1QA, GAPVD1, PDE9A, CA2, RAB3A, CLEC7A, CENPI, ZPBP, POU5F1B, RBMS2, ATXN3, RPL31, CDH8, ACR, ZNF446, CDK1, TUT7, TCL1B, TPCN1, GNG5, RIOK2, PPM1H, TSKU, DRICH1, NOL7, RIMS2, TCP11, ADCY10, RPF1, LHX5, CYBB, ETHE1, DNM2, JUNB, CCR10, KCNC4, RNF5, STAT5A, TNNT3, CPAP, GABRA2, CD1D, GNRH1, WFDC8, EDNRB, ACP1, ABCA4, SCAF11, HAT1, CHRNB4, THAP1, F13A1, ORC4, IGSF6, PLPP3, SUPV3L1, GCM1, CA9, MATN1, C1orf50, STEAP1B, MRPL13, SORT1, TCIM, SETMAR, IRF6, EIF2AK3, POU4F3, KATNA1, ROBO4, NHERF1, CD84, ST3GAL6, VPREB1, SLC25A23, RPS27, SUPT7L, BIRC2, FGF18, OGFR, ACSM1, PLPBP, FLT4, CYP17A1, DDX41, DNM3, CRHBP, DNALI1, MAML1, AP3D1, PIP5K1C, BCL2L10, PGS1, STK26, GCFC2, KLK1, TMEM212, CD24, YWHAH, MRPL33, KIR3DL3, PUM3, PDCL, CS, PIGF, GABRA3, FUBP3, ZDHHC6, LCP2, CD209, SNUPN, MS4A4A, NUP98, NHLH1, FEN1, CNIH4, SLC6A20, DCUN1D2, FRMD8, WNT11, LRP12, GTF2F1, GSTM4, CD3D, EGLN1, TRAPPC11, WAS, PTP4A3, ADAM18, CLCN1, MRPL3, CD81, FASTKD3, CLOCK, DAP3, CARTPT, CDC7, MARCKSL1, PHTF2, MRPL35, GDF10, COPZ2, VASH1, RUVBL1, LGMN, GALR1, KRT4, MIIP, TMEM143, AGBL3, ENTR1, DNA2, PXDN, PANX1, ABCC9, ZKSCAN5, GANAB, MEX3C, KIR2DS5, TYROBP, CCND3, U2SURP, PNISR, NOL4, TTC13, RTEL1, TXNDC9, KDSR, ALPK3, TMPRSS11E, CLDN8, CHPF2, PENK, HMGCS1, CKAP2, CCL23, MAP3K20, SLC25A12, AIM2, FCER1G, HEBP1, UAP1L1, TREM2, ZMYM1, BBS4, EED, SLC24A2, CASP2, DEPDC1, MAP6D1, UCHL5, CD74, SPINK4, SMC6, FOXF2, NUDT1, COL18A1, ISL1, RALGPS1, PLA2G2A, KAZALD1, IL1R2, ATP2B2, POPDC3, HYAL2, KLRD1, HAPLN1, NIBAN1, CADPS2, NUP188, PTAFR, RAD51AP1, OPA3, PCLO, KCNIP1, E2F3, CA5B, TBC1D1, CLUL1, LSM5, LYZ, POU2F1, RABIF, TTLL7, ITGAL, NCAM1, ATP5MG, ZFR, EPYC, BUD31, H2AC15, ARMC8, MYDGF, UTP11, SYNPO2L, GALK2, PTGDR, NUDC, HNRNPA0, FKBP3, PGAP4, LAPTM5, C3orf52, TPK1, PAQR5, LETMD1, PRC1, CTSH, PEX3, TRMT11, MYEF2

Column: 11658_2025_754_MOESM10_ESM.xlsx-41_human_genes-UQCRFS1
Genes (40): RGS10, PDE9A, GRWD1, PNISR, FRMD8, NUDT1, DAP3, CPAP, KATNA1, SPA17, MYC, DCUN1D2, YBX3, TTK, SUN1, NSMAF, FXYD5, GTF3C5, DCAF4, PRDM13, PFKP, MCUR1, CKAP2, TEAD4, DNA2, GINS3, NUP153, MORC2, VPS72, JUNB, SORBS2, U2AF1, NUP188, SLC9D1, MAPK6, ZMYM1, DDX31, CDC7, CASP8AP2, PRC1
